Paper: PMC4304142
Gene lists read by software from the paper's tables and supplementary files (Rummagene). Names were converted to human gene symbols, whatever the organism studied; row order is not kept.

Column: 12985_2014_Article_227.nxml--Unnamed_0
Caption: At **1**  Differential expression of genes in MEK/ERK signaling pathway in EV71-infected iDCs at different time points1/2 hKRASNRASRaf-1MEK1MEK2ERK1ERK2c-Fosc-Junc-mycElk1SOS1IL-1αIL-2IL-6IL-12IFN-α1IFN-βIFN-γTNF-α
Genes (11): IL2, IL6, JUN, KRAS, MAP2K1, MAP2K2, MAPK1, MAPK3, NRAS, RAF1, SOS1
